Paper: PMC4413041
Gene lists read by software from the paper's tables and supplementary files (Rummagene). Names were converted to human gene symbols, whatever the organism studied; row order is not kept.

Column: 610595.f1.xls-NPM1-associated_genes-NPM1-associated_genes_found_in_GSE5550
Caption: The detailed coexpression networks for the mapped strongly coexpressed pairs are shown in Figures S1, S2, S3 and S4. The 93 NPM1-associated genes that can be found in the microarray dataset GSE5550 are shown in Table S1. The enriched biological process GO terms for the functional annotation of NPM1-associated genes are shown in Table S2. The enriched cellular component GO terms for the functional annotation of NPM1-associated genes are shown in Table S3
Genes (92): ACTG1, APEX1, APRT, ATP5F1B, ATP5MC3, CLIC1, COL16A1, DUT, EEF1B2, EEF2, EIF3F, EIF4B, FXR1, H2AZ1, HINT1, HNRNPA1, HNRNPH1, HNRNPM, HNRNPU, HSP90AB1, IK, ILF2, KHDRBS1, NONO, NPM1, NUCLEOLIN, PNN, POLG, POLR2G, PPIA, PPP1CC, PRMT1, PSMA1, PSMA2, PSMA5, PSMB4, PSME1, PTMA, PWP1, RABGGTB, RACK1, RPL10A, RPL11, RPL13A, RPL17, RPL18, RPL19, RPL23, RPL27, RPL28, RPL31, RPL32, RPL34, RPL35, RPL36A, RPL4, RPL6, RPL7, RPL7A, RPL9, RPS11, RPS14, RPS16, RPS18, RPS19, RPS23, RPS24, RPS28, RPS3, RPS3A, RPS5, RPS6, RPS8, RPS9, SAP18, SET, SLC25A3, SNRPA1, SNRPD2, SNRPD3, SNRPE, SNRPF, SRSF9, SUMO2, TAF9, TBCB, TCP1, TIAL1, TPT1, TRIM28, UBE2L3, UQCRH
